Paper: PMC4494777
Source: Rummagene, which extracts columns of genes from supplementary tables. Genes are given as human symbols even where the study used another organism, and not in the table's order.

Column: 12885_2015_1421_MOESM1_ESM.xls-Sheet1-Gene
Genes (13): BRAF, CDKN2A, CTNNB1, ERBB2, FGFR2, GNA11, KRAS, PIK3CA, PTEN, SMAD4, SRC, STK11, TP53
